Paper: PMC7023660
Source: Rummagene, which extracts columns of genes from supplementary tables. Genes are given as human symbols even where the study used another organism, and not in the table's order.

Column: polymers-12-00090.nxml--PI; polymers-12-00090.nxml--Samples
Caption: 700 °C (Rw700) of the PPZ FR and the PI films are summarized in **Table 2**  Thermal properties of PPZ FR and PI filmsPPZPI-1PI-2PI-3PI-4PI-5PI-6
Genes (5): SERPINB1, PI3, SERPINA4, SERPINB5, SERPINB6
